Paper: PMC8643021
Source: Rummagene, which extracts columns of genes from supplementary tables. Genes are given as human symbols even where the study used another organism, and not in the table's order.

Column: 13287_2021_2654_MOESM1_ESM.docx-5-Gene_Symbol
Caption: passage numbers over 20 from four healthy biological donors were split at a ratio **1**  Additional file 1. Fig. S1. In vitro characterization of hiPSC-ECs. A Schematic illustration of endothelial differentiation protocol of iPSCs. B Flow cytometry analysis of iPSC-ECs was utilized to assess EC differentiation efficiency. iPSC-ECs were stained with endothelial markers, such as VE-cadherin (CD144) and PECAM1 (CD31), a hematopoietic marker (CD45), and a progenitor marker (CD34). C Immunofluorescence staining of endothelial markers, such as acetylated low-density lipoprotein (Ac-LDL) and VE-cadherin (VE-CAD), was performed on iPSC-ECs. Scale bars = 100 μm. Fig. S2. Box plots showing normalized intensity of each sample for A lncRNAs and B mRNAs probed by microarray. Fig. S3. The Go terms were divided into three categories, including biological process (BP, yellow), molecular function (MF, purple), and cellular component (CC, green). Top 10 significantly up- and downregulated GO terms for differentially expressed mRNAs. Fig. S4. Expression of fatty acid oxidation-related genes. Expression of acetyl-CoA acyltransferase 1 (Acaa1), acyl-CoA synthetase long-chain family member 3 (Acsl3), and hydroxyacyl-CoA dehydrogenase trifunctional multienzyme complex subunit alpha (Hadha) following EAE exposure (6.5 TPE) was quantified using qPCR. Data are represented as mean ± SD. Table S1. PCR primers used for validation studies. Primers are indicated as forward (F) or reverse (R). Table S2. Top 50 differentially expressed lncRNAs regulated by e-cig. Table S3. Top 50 differentially expressed mRNAs regulated by e-cig. Table S4. mRNA–lncRNA pairs identified in the expression network for upregulated lncRNAs. Table S5. mRNA–lncRNA pairs identified in the expression network for downregulated lncRNAs
Genes (27): ZFYVE28, RRAGD, SHISA2, TMEM26, CYP1B1, TFEC, CD22, KHDRBS2, NOX3, ATP6V0D2, NALF2, SPAG6, SCRT1, FTH1, ELMOD1, SLC7A11, KCNJ4, CHGA, RNF112, CXCL16, TSPAN14, EN2, TENT5C, CSF2, DOK5, STC1, SPANXN3

Column: 13287_2021_2654_MOESM1_ESM.docx-6-Gene_Symbol
Genes (23): ATP6V0A1, GJA5, SERPINF2, SLC8A2, CPEB1, METTL6, FOSL1, LMOD2, NPPB, IL33, MEOX2, FAM43B, ONECUT2, PRDM5, MPPED1, DGKG, SQSTM1, ADRA2C, TM4SF19, SLC10A4, GEM, PTGR1, CRTAC1

Column: 13287_2021_2654_MOESM1_ESM.docx-7-Gene_Symbol
Genes (27): KIF23, GBP4, DIO3, PRND, CXCL5, CENPM, CHST9, POSTN, BTNL9, SOST, FBXO43, TRPC6, MXRA5, TRIL, ENPP2, IGFBP7, INHBB, THSD7A, CDCA2, SAPCD2, RASSF9, FABP4, HAS2, E2F8, ADGRG6, TMEM178A, PIF1

Column: 13287_2021_2654_MOESM1_ESM.docx-8-Gene_Symbol
Genes (19): FOXS1, APOBEC3B, AURKB, NUF2, ADAMTS5, ACSM3, ASF1B, DKK1, GDF3, PTX3, NUSAP1, MAD2L1, TENT5B, PDE3A, SPC25, RSPO3, H1-3, LPL, TSPAN2

Column: 13287_2021_2654_MOESM1_ESM.docx-9-mRNA
Genes (26): CLEC16A, ENY2, AEBP2, CEP57L1, CCDC142, SPMIP1, C22orf15, ELOA2, FXR2, GPC6, NALF2, DLX1, CD22, CXCL16, ATP6V0D2, GPR85, FTL, ADRA2C, CBX5, BATF, C17orf67, EARS2, BEST1, GLS, ADAM22, ANKRD13B

Column: 13287_2021_2654_MOESM1_ESM.docx-10-mRNA
Genes (26): GUCY1A2, RRAGD, LSM4, NSMCE3, PRR29, IER3IP1, HNRNPA0, THSD7A, MXRA5, INA, PDAP1, RSPO3, MEGF9, NSFL1C, HUS1B, SERPINF2, LCTL, STAT3, ISOC2, TMEM107, PYCR1, TFEC, H1-3, MRGPRG, PIGS, SLC7A11

Column: 13287_2021_2654_MOESM1_ESM.docx-11-mRNA
Genes (27): FLCN, C2orf81, TMEM87B, LY96, AKAP8L, TMEM178A, ZNF148, TRIL, UCP2, TTC23L, CYP1B1, CYSTM1, MCOLN1, LTBP4, VPS18, BCL6, FAM107B, CUEDC1, RASSF7, EN2, ZNF792, TMX4, CDYL2, DOCK11, NCAPH, TRPC6, TSPAN14

Column: 13287_2021_2654_MOESM1_ESM.docx-12-mRNA
Genes (26): KCNQ1, MASP1, HSBP1L1, SLC6A6, PPP1R15A, MCOLN1, TSPAN18, TGFB2, IL18R1, STX1A, UNC5CL, TBATA, PTGR1, SQSTM1, WBP1, STC1, ANKRD13B, TOM1, TRPC4, RDH10, FNIP1, ATP6V0D2, KCNJ15, PGD, FTH1, DRC9

Column: 13287_2021_2654_MOESM1_ESM.docx-13-mRNA; 13287_2021_2654_MOESM1_ESM.docx-14-mRNA
Genes (23): LCTL, KHDRBS2, CHPF2, FTL, DOCK11, TFEC, SPANXN3, NSMCE3, MCOLN1, SLC7A11, FOSL1, LY96, SQSTM1, GLS, GPR85, NARS2, SH3KBP1, FNIP1, LSM4, RASSF7, IL18R1, SSR3, FTH1

Column: 13287_2021_2654_MOESM1_ESM.docx-15-mRNA
Genes (20): DCLRE1C, CSF2, LMCD1, UCN, TMEM87B, ERN1, NCKAP5, TOMM7, TMEM107, C22orf15, PHACTR2, XKR8, DUSP9, WBP1, TOM1, SLC41A2, RNF112, RAB9A, TGFB2, THBD

Column: 13287_2021_2654_MOESM1_ESM.docx-16-mRNA
Genes (22): FBLIM1, GPR85, PDK2, EARS2, LRRC17, TRIL, ARHGAP11A, PCSK1, ZKSCAN1, ASPM, ALDH7A1, GLIPR2, ANLN, ACSM2A, AP3S1, ACADS, COX4I1, GPC6, IGFBP5, ADGRG6, FOSL1, APOBEC3C

Column: 13287_2021_2654_MOESM1_ESM.docx-17-mRNA
Genes (26): CEP72, CEP57L1, CENPE, EIF3M, CCNB1, CD22, AURKB, DTYMK, CDKN3, DIAPH3, ATPAF1, BRCA2, CDT1, DLGAP5, CCNA2, DEPDC1, CHTF18, AURKA, CHAF1B, EVPLL, DEPDC1B, CCM2L, CDCA2, CDC25C, CENPM, DHODH

Column: 13287_2021_2654_MOESM1_ESM.docx-18-mRNA
Genes (26): FAT4, FAM110D, FABP4, H1-3, FBXL2, GSTCD, H4C1, KPNB1, FOXS1, KIF4B, KIF18A, JMJD7-PLA2G4B, GTSE1, GSPT1, HNRNPA0, GINS1, FBXO43, MAD2L1, H4C11, GIMAP7, GEN1, KIFC1, GINS2, HSPG2, FIP1L1, KIF23

Column: 13287_2021_2654_MOESM1_ESM.docx-19-mRNA
Genes (27): PYROXD2, PCSK6, POLE2, MED17, PML, MPZL1, NUSAP1, MAP2K6, PDAP1, OPN1SW, NUS1, MTR, NCAPG, PSPC1, PF4, PLK1, PIF1, PKN3, MYEF2, NXPH2, MEGF9, NRIP1, NUF2, MRGPRG, MOCS3, POLA2, OOEP

Column: 13287_2021_2654_MOESM1_ESM.docx-20-mRNA
Genes (27): UBE2C, TTK, SAAL1, RRM1, UQCR10, SPC25, SERINC5, SELENOS, TTC39C, TMEM231, TRAIP, SNRPE, TYMS, SAPCD2, TTC23L, THOP1, RYBP, SRPK1, SPC24, RNASE13, TOP2A, TRIP13, SAR1A, SKP1, RPL39L, TMEM237, SLC8A2

Column: 13287_2021_2654_MOESM1_ESM.docx-21-mRNA
Genes (25): GEN1, AEBP2, GPR85, GPC6, GJA5, CDCA2, H1-3, CD22, ZWINT, CBX5, ELOA2, FANCL, DOLPP1, CYLD, HELLS, ZNF641, ENY2, CALHM5, FXR2, EARS2, CEP57L1, FSD2, DCTPP1, FTL, CXCL16

Column: 13287_2021_2654_MOESM1_ESM.docx-22-mRNA
Genes (27): HSPG2, WDR70, TRPC6, PIGS, USP31, ISOC2, MEGF9, NDUFB8, TRIL, THSD7A, INA, TCF4, SIGLEC1, RASSF9, PYCR1, RSPO3, HNRNPA0, TEX13A, PRR29, MXRA5, SERPINF2, LSM4, TENT5B, PCSK6, HUS1B, TSPAN2, LCTL

Column: 13287_2021_2654_MOESM1_ESM.docx-23-mRNA
Genes (25): LCE3D, SETBP1, CHST2, ADCYAP1, ADGRG6, FNIP1, GLIPR2, MYL9, CCIN, ELOA2, ORMDL3, ACSM2A, AP3S1, FBLIM1, EFNB2, PPP2R2A, FOSL1, FHL1, FHIP2A, GPC6, USP31, BMPER, IL10RA, SFMBT1, PEG10

Column: 13287_2021_2654_MOESM1_ESM.docx-24-mRNA
Genes (24): C22orf39, AEBP2, CCDC88B, ATPAF1, CALM3, ATP8B1, C17orf67, C22orf15, CD48, BMP7, ADAM22, CIZ1, ALDH7A1, APOBEC3C, CMTR2, CCDC142, CLDN7, ARL3, CEP57L1, ANXA1, BCLAF1, CALHM5, CD22, ABHD17B

Column: 13287_2021_2654_MOESM1_ESM.docx-25-mRNA
Genes (27): GALT, FUOM, GMPPB, EIF1, FABP4, GADD45B, COPS8, DSC2, ELSPBP1, FAT4, GLB1L, CRIM1, DBNL, DGKH, FN1, CNOT7, EPSTI1, FBXO4, GINS2, FOXP1, DGKG, DEPDC1B, EIF3M, FAM110D, FOXS1, DLX1, E2F8

Column: 13287_2021_2654_MOESM1_ESM.docx-26-mRNA
Genes (27): IST1, NCAPG, ING3, HUS1B, GSPT1, MED17, KIF9, MTUS1, CRPPA, MED29, MRE11, KCNJ4, NF2, HSPG2, IER3IP1, LOXL4, MAP2K6, MRGPRG, ME2, NUS1, MRPL55, MEGF9, NECTIN2, MYEF2, HSPA5, HNRNPA0, IQGAP2

Column: 13287_2021_2654_MOESM1_ESM.docx-27-mRNA
Genes (27): REEP2, NXPH2, PDHA1, OPN1SW, PF4, PDIA3, SELENOS, OXCT1, NUTF2, PLA2G12B, RIN2, P3H2, OLA1, PDAP1, POLA2, SDHAF4, PYCARD, PSPC1, RRM1, SAT1, RNASEH2B, PXMP2, SERINC5, SFT2D3, SAAL1, POLK, POLE2

Column: 13287_2021_2654_MOESM1_ESM.docx-28-mRNA
Genes (27): SPATC1, TRA2A, UQCR10, TEK, SKP1, SRI, ZNF485, TTC39C, SLC45A4, UBE2N, STAT3, THOP1, VAPA, TTC23L, SUB1, TYMS, SLC7A5, TOX3, TMEM237, TXNDC5, VBP1, TMEM231, ZDHHC5, SPATA24, TMED2, SRPK1, SNRPE
